Paper: PMC3388564
Source: Rummagene, which extracts columns of genes from supplementary tables. Genes are given as human symbols even where the study used another organism, and not in the table's order.

Column: bjc2012197x1.doc-0-Antibody
Caption: Click here for additional data file
Genes (8): HLA-A, HLA-B, MYC, PDIA3, PSMB8, PSMB9, TAP1, TAP2
